Source: Rummagene, which extracts columns of genes from supplementary tables. Genes are given as human symbols even where the study used another organism, and not in the table's order.

Genes (35): NHEJ1, RAC2, PIK3CD, RAG2, ADA, NFKB2, AICDA, TNFRSF13C, ATM, DNMT3B, WAS, CD27, STAT1, IKBKG, CD40LG, DOCK8, CD70, TTC7A, PIK3R1, NFKB1, PRKCD, TNFRSF13B, CARD11, IKBKB, RAG1, CTLA4, ICOS, BTK, TPP2, BLNK, LRBA, DCLRE1C, CD79A, XIAP, ZBTB24
Column: 10875_2023_Article_1442.nxml--Mutated_gene
Caption: identified 37 mutated genes with different inheritance patterns and various types of mutations (Table S**2**)  Frequency of autoimmune disease in patients with B cell defects, overall and by the mutated geneOverallEarly stageAllBTKIGHMRAG1ADARAG2DCLRE1CBLNKNHEJ1CD79ACSR stageATMCD40LDNMT3BAICDAZBTB24IKBKBIKBKGTerminal stageCD70NFKB1SH2DA1LRBAWASCD27XIAPCTLA4DOCK8PIK3CDRAC2NFKB2CARD11ICOSTPP2TACITTC7APRKCDBAFFRPIK3R1STAT1

Paper: PMC10110688
